Paper: PMC8476128 (part 1 of 2)
Source: Rummagene, which extracts columns of genes from supplementary tables. Genes are given as human symbols even where the study used another organism, and not in the table's order.

Column: elife-68610-supp2.xlsx-Supplementary_File_2b-Unnamed_1
Caption: per-batch and manually inspected the results, removing 19 variants due to cluster plot abnormalities (**Supplementary file 2a**)  (a) QC calls assigned to mtDNA variants through manual review of cluster plots. (b) Transcription factor assignment to broadly-expressed vs tissue-specific categories using two sub-region groupings
Genes (843): JUN, AKAP8, THAP10, ATMIN, FOXN2, ZNF77, ZNF879, ZSCAN29, ZNF256, ZNF850, ZNF75A, ZNF764, ZNF835, ZNF641, TCF20, ZNF571, ZNF236, ZNF189, ZNF142, IRF7, ZNF146, ZNF592, ZNF33A, BCL6, ZNF627, TCF7L1, ZNF45, ZNF227, SREBF2, ZFHX3, SATB1, SP100, ZGLP1, ZBTB7B, PHF20, ZBED3, ZNF324B, ZNF436, ZNF222, GMEB2, ZNF596, ZFP30, TFDP1, CEBPB, ZFP3, ZNF48, ZNF439, ZNF513, ZNF318, ZFP64, ZKSCAN1, ZNF25, ZBTB42, ZNF276, MAFK, ZNF398, ZNF121, ZNF860, SOX18, ZC3H8, ZNF283, SMAD4, ZNF512, MAF, CEBPD, ZNF445, PRDM10, ZNF251, NR1D2, ZNF780A, ATF4, FOXJ2, THAP7, ZNF334, SKIL, MEF2D, TCF7L2, GTF2IRD1, CUX1, ZNF761, ZNF566, ZNF22, USF1, SKI, IRF9, ZNF430, ZNF366, BRF2, ZHX2, ZIK1, RREB1, ZNF446, HLF, L3MBTL3, NHLH1, ZBTB5, MZF1, ZNF594, MYNN, ZNF432, ZNF441, EBF1, PRDM2, SP110, ZNF480, ZNF672, NR1H3, SAFB, NR1H2, ZNF384, ZNF107, ZNF813, GTF2IRD2, PHF1, MBNL2, HIF1A, ZNF223, STAT5A, ZNF550, JRKL, ZNF74, FOXK1, ZNF212, ZNF32, CHAMP1, HOXA9, ZXDC, ZNF816, ZNF618, ZNF774, GLI3, DZIP1, NFATC4, CEBPZ, POU6F1, ZFP1, ZBTB46, ZNF532, ZNF79, HSF1, REST, ZNF707, ZNF791, ZNF548, ZNF18, HSF4, THAP11, ADNP2, ATF6, ZNF585A, NACC2, CGGBP1, ZNF134, ZNF350, ZNF568, THAP2, HIC1, ZNF175, ZNF35, ZNF665, MSANTD3, ZNF287, ZNF575, ATF1, ZNF362, ZNF180, HES1, ZNF414, PRDM5, MAFF, ZNF346, ZNF143, ZNF160, ZFP69, GMEB1, ZNF205, ZNF468, RELA, ZSCAN26, ZNF329, ETS2, ZFP69B, ZNF354C, FOXJ3, ZNF865, ARID5B, PHF21A, CSRNP1, NFYB, ZNF837, AKAP8L, BPTF, ZNF264, ZNF606, ZNF567, ZNF772, ZNF410, PURA, LHX4, ZNF184, NFATC2, ZNF490, CLOCK, ZNF559, TEAD3, ZNF776, DRAP1, RXRA, ZNF319, ZGPAT, ZNF337, ZNF582, NFYA, ZSCAN32, MNT, ZNF148, HEY1, ZNF765, PLAGL1, ZFP37, ELK4, ZNF208, ZNF570, SOX13, PCGF6, ZNF420, SOX12, ZSCAN25, ZNF512B, NFIX, FIZ1, GPBP1L1, DBP, ZNF141, ZNF740, ZNF322, ZNF587B, ZNF202, PRDM15, REXO4, KIN, THAP3, IKZF4, KAT7, SETDB2, NFX1, ZNF347, HOXA7, ZBTB16, MEF2A, RELB, ZNF300, BACH1, ZNF33B, KLF11, MTF2, MYPOP, ZNF517, GATAD2A, ZZZ3, ZNF30, ZNF688, ZNF696, JRK, ZNF609, JUND, CENPT, ZBTB17, ZNF620, ZNF780B, ZNF805, DR1, ZNF358, DNTTIP1, ZSCAN9, CREBL2, FOXO3, ZNF518B, ZHX3, ZNF664, ZBTB38, ZNF408, NR2F6, ZNF586, ZBED11, ZBED5, ZNF274, ZNF71, ZNF680, ZNF562, ZNF133, ZNF485, EBF4, ZNF428, RXRB, MSANTD4, ZNF706, NR3C2, ZNF12, HES7, ZSCAN23, ZNF675, ZNF407, TEF, CXXC5, ZNF786, TP53, CAMTA2, HIVEP1, GZF1, KLF9, ZBTB24, ZNF580, TGIF2, ZNF830, ETV6, SNAI1, ZFP82, ZNF564, ZNF211, TSHZ1, ZNF444, BACH2, PROX2, ZNF717, BHLHE41, ZNF660, PPARA, ZNF316, ZNF418, ZNF417, BMAL1, ZNF426, ZFP28, ZNF419, ZNF385B, ZNF681, MBD2, E2F5, ZBTB49, SRCAP, ZNF682, ZNF284, TFCP2, NCOA1, ZBTB26, ZNF195, JDP2, SMAD1, ZNF576, KLF15, DDIT3, KMT2A, ZNF836, TOPORS, ZNF782, ZNF746, HMG20B, ZBTB6, ZNF799, ZNF841, NFKB1, ZNF100, PRDM4, AEBP2, ZNF16, ZBTB1, ZNF623, TSHZ2, ZFP62, RFX7, ZNF343, SAFB2, ZNF44, ZNF654, ZNF500, DMTF1, ZNF629, TET2, SP3, ZNF341, ZNF621, RBAK, ZNF583, ZNF639, PURB, MAZ, TCF12, ZNF7, ZNF507, ZNF502, E4F1, ZNF843, ZNF140, DNMT1, ZNF254, ZNF529, ZNF625, ZBED4, ZNF317, ZNF84, ZNF491, SPEN, MEIS2, ZNF697, TCF3, NFATC1, SP140L, KDM2A, YY1, ZNF425, ZSCAN12, TERF2, CREB1, ZNF614, ZNF506, ZNF69, ZNF285, ZNF691, ZNF292, ZNF768, ZNF92, ZNF846, TIGD1, ZNF599, ZNF519, TBP, ZNF827, NR2C1, ZNF354B, ZBTB39, THYN1, NFIC, ZNF823, SP4, POU2F1, SNAI2, ZBTB22, ZNF525, TFAP4, LIN54, SMAD3, REPIN1, NFYC, JUNB, SALL2, YBX1, ZNF649, RBPJ, TMF1, ZNF503, ZNF891, MTF1, NCOA3, ASH1L, ZNF771, ZKSCAN3, ZNF234, TGIF1, CARF, UBP1, ZSCAN22, ZNF253, ADNP, SON, ZNF530, CDC5L, ZBTB11, PATZ1, ZNF34, PKNOX1, KLF3, MLXIP, FOSL2, CREB3L2, ZNF136, ZNF250, ZNF217, SRF, ZNF792, ZNF549, ZNF324, ZNF684, KLF7, ZSCAN21, LCORL, KLF16, ZNF770, ARID2, GATAD2B, ZNF470, ZNF726, ZNF615, FLYWCH1, STAT6, ZNF235, RFX3, ZNF232, MBD4, ZNF197, TIGD2, TERF1, ZNF83, ZNF544, ZNF26, ZBTB10, NFE2L3, ZNF678, ZNF277, CEBPG, TRPS1, ZNF708, KLF13, HBP1, ZNF613, ZNF790, HMGN3, KMT2B, ZNF662, ZNF70, ZNF267, ZSCAN20, LCOR, ZNF880, ZNF268, THAP5, TIGD7, ZNF304, ZNF438, FOXP1, ZNF461, CHCHD3, NPAS2, ZNF496, THAP8, NRF1, ARID5A, ZNF135, ZBTB34, VEZF1, ZNF454, CC2D1A, ZNF605, CIC, ZNF266, ZNF17, FOXP4, HOXD8, SP1, BAZ2A, ZNF704, ZBTB44, ZNF93, CXXC1, ZNF737, NFIB, ZNF221, ZNF554, ZNF644, SETBP1, ZNF565, TIGD6, MXD4, TRERF1, ZSCAN30, ZNF416, NFXL1, ZNF527, ERG, ARID3A, ZNF112, SP2, ZNF692, ZNF239, TEAD2, ZNF226, ZNF37A, ZNF844, ZNF600, KLF2, ZFP90, ZBTB37, ZBTB7A, RLF, ZNF845, ZNF320, ZNF587, THAP4, ZNF710, SNAPC5, GLIS2, ZNF514, NAIF1, ZNF721, NCOA2, ZBTB3, ESRRA, ZNF652, ZNF671, ZNF138, MYSM1, ZSCAN18, CREB3, ZBTB47, ZNF521, RARB, THAP1, AHDC1, ZNF423, KLF10, ZNF736, ZBTB21, STAT1, ZNF783, ZBTB2, ZNF132, ZKSCAN5, KLF12, ZNF551, STAT3, GTF2IRD2B, ZNF793, MAX, ZSCAN16, SMYD3, ELK3, ZNF431, NFATC3, ZBTB48, ZFP2, ANKZF1, NFKB2, MLX, ZNF460, CTCF, ATF6B, ZEB1, ZNF14, ZNF281, ZNF547, RFX5, ZNF655, ZNF260, BAZ2B, ERF, CREBZF, ZNF597, IKZF5, MEF2C, ZBTB18, E2F3, ZNF383, E2F6, ZNF557, ZBED6, PHF19, NFAT5, ARNT, MXD3, PIN1, ZNF462, ZFAT, ZNF493, BBX, ZNF354A, ZNF626, TFEB, GTF3A, ZBTB41, ZNF394, VAX2, BHLHE40, HMG20A, ATF2, ZBTB14, ZNF518A, USF2, CENPB, SIX5, ZNF497, JAZF1, ZNF581, THRB, ZNF282, ZSCAN2, KDM2B, IRF2, ZNF511, WIZ, ZNF207, ZNF76, ZNF230, ZNF169, XPA, ZNF787, SMAD5, ZNF219, ZNF451, ZNF669, ZNF700, ZNF607, RARA, AHCTF1, ZNF24, PRR12, NFE2L2, ZNF391, PA2G4, TFAP2E, FOXN3, GLI4, ZNF814, ZNF611, SNAPC2, ZNF224, ZNF589, ZNF608, ZFHX4, HMBOX1, HINFP, ZNF552, ZNF579, MGA, MBD3, ZNF28, ZNF773, ZNF808, MXI1, ZBTB25, GLYR1, ZNF585B, ZNF3, ZNF524, ZBTB12, ZNF778, PPARD, ZNF703, TCF4, ZNF302, NR3C1, ZNF777, ZNF326, ETS1, ZNF225, ZNF395, ZNF263, SKOR1, ZNF852, ZNF471, SETDB1, FOXO1, ZNF699, ZNF181, GABPA, ZNF619, ZNF701, ZNF687, ZNF501, ZNF484, ZSCAN31, ATF7, ZNF174, ZNF558, ZNF397, PBX2, NFIA, ZNF749, ZNF443, ZNF442, HIF3A, POGK, E2F4, ZBTB35, TIGD5, KLF6, ZBTB8A, TSC22D1, HOXB2, ELF2, ZKSCAN7, ZNF335, STAT5B, MBD1, SNAPC4, ZFPM1, HIVEP2, ZNF215, SCMH1, SLC2A4RG, ZNF101, ZNF526, GTF2B, LHX6, HES4, HSF2, ZNF584, ZNF577, ZBTB4, ZBTB45, ZBTB40, ZNF668, ZNF561, ZNF248, ZNF789, ZNF43, ZNF784, REL, MAFG, HIVEP3, ZNF91, ZBTB43, ZNF543, ZNF429, ZNF616, TEAD1, NFIL3, ZKSCAN8, TTF1, ZNF766, CSRNP2, ZNF718, ZNF345, L3MBTL1, ZNF800, ELF1, ZNF280D, ZNF214, ZHX1, MBD6, ZNF155, ZNF775, FOXK2, NR2C2, THRA, ZNF333, ZNF440, ZNF528, ZFP14, PLSCR1, ZNF510, ZFP91, ZNF785, PREB

Column: elife-68610-supp2.xlsx-Supplementary_File_2b-Unnamed_3
Genes (605): RBPJL, HOXA10, ZIM2, HMGA2, HOXC9, SHOX2, NR1I3, TCF7, MYBL1, SOX6, FOXH1, ZIC4, PDX1, ZNF683, HELT, LHX3, DEAF1, FOXF1, HOXC10, HOXC6, SIX3, POU1F1, FOSL1, PAX5, DOT1L, FOXC1, DPF3, ALX4, ZNF165, ZMAT4, HOXD3, TP63, SP6, ZNF124, ZFHX2, TBR1, ZIM3, FEZF1, HMGA1, MEOX2, ZNF331, NR1D1, ZIC1, SMAD9, PAX7, MYB, ARID3B, ETV5, CREM, IRF5, FOXD4L1, ZNF396, HES6, MYBL2, NKX3-2, RUNX1, AHRR, EGR2, MSC, ELF5, ZNF821, OTX1, HOXB9, TCFL5, ZNF213, HOXB5, RORB, FOXE3, OLIG1, ZFP42, ZNF200, SOX8, LTF, EMX1, ZNF573, ETV4, PBX3, IRF1, MXD1, ZNF467, ZNF280A, ZNF714, SIX6, ZNF385D, POU2F2, ZNF404, SP5, GSC, ZNF676, GATA6, BATF2, ESRRG, GATA2, ZNF154, IRX3, OVOL1, HOXD13, FOXD3, BMAL2, HOXB6, EBF2, ZNF574, POU4F2, FOXR1, SOX9, ATOH1, FOXA3, CREB3L1, CREB5, DMRT1, NKX2-1, MYOD1, KLF17, HOXC13, SOX11, ZNF804B, MNX1, NKX2-2, TET3, OSR2, NR2F2, RFX8, TCF24, TP73, TEAD4, LHX2, DPF1, TWIST2, EGR3, HOXB13, FOXS1, NKX6-3, ZNF487, PITX3, CSRNP3, HAND2, SKOR2, ASCL5, ZNF729, IRX2, SOX1, ZNF653, MSANTD1, ZNF534, ATF3, INSM1, MYT1, FOXA2, MKX, RUNX3, SOX4, POU5F1, ZNF85, NEUROG3, RFX2, HESX1, HOXD11, HOXA13, MYC, LHX5, ASCL3, ZNF646, MYRF, MAFB, TAL1, TBX20, ZNF555, GLI2, IRX6, IRX5, ZNF750, KDM5B, ST18, ZNF878, HAND1, PITX1, TIGD4, POU3F2, RAG1, INSM2, NR4A3, ESR1, SALL4, GRHL1, SIX2, ZNF257, TBX6, CDX1, ESR2, SP7, DMRTA2, ARID3C, IKZF3, ZNF516, NEUROD1, ZNF695, GATA5, MYCL, MLXIPL, TBX15, HOXD4, ZNF624, FOXA1, TBX2, ZNF713, HOXA2, PLAGL2, RUNX2, EOMES, ZBTB8B, VENTX, PTF1A, SOHLH1, ZNF556, BARX1, ZNF677, SPDEF, NR5A2, POU3F1, SPIC, E2F8, TWIST1, AHR, ISL2, DMRT2, TBX5, ETV2, SOX7, TBX19, BARHL2, SCRT1, ZNF99, DMRTA1, CASZ1, CTCFL, NKX2-5, THAP9, OVOL3, ZNF492, HOXD1, DLX2, MITF, NR5A1, NKX2-3, ZNF540, AKNA, BNC2, AIRE, MESP1, RARG, ZNF367, SIX1, SOX15, NFE2, HEY2, GLIS3, ATOH8, TBX4, BCL11A, MEOX1, BNC1, POU3F3, SALL3, TBX10, ZNF385C, STAT4, BCL6B, SOHLH2, PAX8, ELF3, HOXC12, GSC2, EVX1, FEZF2, PHOX2B, IRX4, LHX9, PITX2, PAX2, HOXC8, OLIG2, SATB2, CXXC4, ZSCAN5B, GATA4, ANHX, DLX3, RFX6, LHX1, NR1H4, L3MBTL4, SCAND3, ZNF19, PRDM16, FOXB1, ZNF610, GLI1, HES5, EMX2, ZNF732, NKX2-6, ZNF66, SNAI3, DPRX, SPIB, DMRTC2, HOXA6, TCF15, SP8, DBX2, MIXL1, RORA, FOXE1, HOXB7, MYOG, TFEC, ISX, PEG3, FOXF2, ZNF10, ISL1, PLAG1, FOXP2, ZNF296, SP9, SCML4, SOX2, NR1I2, ZNF705G, PKNOX2, TFAP2C, IRX1, MEIS1, ZNF689, BATF3, HEYL, EPAS1, ESRRB, PAX6, ETV1, PPARG, SPZ1, ZFPM2, HOXA1, ZSCAN4, FLI1, TFAP2B, ZNF546, BARX2, DLX6, KLF1, ZNF541, TLX1, ZNF20, RORC, TCF23, ZNF177, HOXB4, LEF1, SP140, TBPL1, NEUROD2, TBX21, TBX1, PROP1, NEUROD6, TPRX1, PBX4, NKX2-4, ZBTB32, IRF8, ZNF311, FOXJ1, FOXN1, HES2, FOXC2, ZNF679, HLX, E2F7, KLF4, KLF5, ALX3, HIC2, CENPA, NKX6-2, GCM2, HNF1B, SIM1, ZIC5, ZNF233, MYF6, BATF, DLX1, ZNF469, CEBPA, ZNF569, MESP2, IRF4, ZNF473, OSR1, ZNF385A, MEIS3, FOSB, LMX1B, E2F2, BCL11B, MAFA, NPAS3, PAX4, NEUROD4, HOMEZ, PRDM8, PROX1, TFCP2L1, ZNF560, TFAP2A, LBX2, BHLHA15, FOXI1, FOS, POU4F1, ZNF57, ZFP57, ONECUT3, TCF21, DMBX1, IKZF2, RXRG, MYRFL, TIGD3, CREB3L4, FOXL1, ZNF486, ZNF273, SOX17, NR2E1, ARNT2, MSX1, ASCL1, ZNF628, EN1, FOXQ1, PAX9, TBX3, FOXL2, MYT1L, MYCN, ZKSCAN4, ZNF705A, ZBTB7C, PAX3, LIN28A, ZNF474, SOX30, FOXO6, NR2F1, VDR, ZNF831, HOXD9, HOXA4, ZEB2, HOXD10, SALL1, LHX8, PRDM1, NHLH2, ZNF648, KLF14, IKZF1, PRDM9, DLX5, POU2F3, ZNF578, HNF1A, GATA3, GFI1B, HOXA3, BHLHE22, FOXG1, ZBED2, NPAS4, MSX2, NPAS1, ZIC2, GLIS1, ZNF114, VSX1, ONECUT2, ZKSCAN2, ZNF488, POU5F2, ALX1, ZSCAN5A, ZNF90, ZNF804A, ETV3, YBX2, CEBPE, ZNF536, LBX1, MECOM, ZNF667, DMRT3, PHOX2A, FEV, EHF, TLX2, ZNF572, NKX6-1, ZSCAN1, ZNF433, ZNF280B, TET1, ZNF98, NR6A1, ZNF382, GRHL3, ASCL2, ETV7, PRRX2, YBX3, SIM2, ONECUT1, NRL, SOX5, OVOL2, EN2, HMX2, ZNF415, FAM170A, TBX18, DRGX, HOXA5, DMRTB1, HHEX, HOXB8, EBF3, LMX1A, HNF4A, HMX1, ZNF80, NKX1-1, PURG, POU2AF1, PBX1, HOXB3, HOXC5, FOXM1, FOXI2, CPEB1, E2F1, FOXD2, PGR, WT1, HNF4G, ZNF829, ZNF730, CUX2, NFE2L1, ZNF483, ATF5, GRHL2, MYF5, ZBTB20, HOXC11, NR4A2, EGR4, DLX4, EGR1, NR4A1, CREB3L3, CBX2, CDX2, PRRX1, FOXD1, GBX1, LIN28B, RFX4, GFI1, FOXD4, NKX3-1, NEUROG2, HOXA11, POU6F2, IRF6, ATOH7, SIX4, SCRT2, NKX2-8, ZNF563, PRDM6, LYL1, TSHZ3, HOXD12, AEBP1, HSF5, SOX21, HOXC4, ZNF479, EVX2, BHLHA9, FOXN4, RAX2, GCM1, SPI1

Column: elife-68610-supp2.xlsx-Supplementary_File_2b-Unnamed_4
Genes (598): IKZF1, SCRT2, FOXN1, CREM, ZNF367, HOXA4, ZEB2, SPI1, PRDM1, ZNF296, NEUROD4, ZNF729, NKX6-2, ZBTB32, ZNF233, SHOX2, TBX6, EGR1, HHEX, ZNF560, PAX3, TBX15, ZNF804B, ZKSCAN2, POU6F2, FOXO6, TP63, PHOX2A, GATA5, TFAP2C, ZNF750, SOX8, AHRR, POU5F2, ANHX, ASCL3, BARHL2, RORC, DRGX, FOXD3, PITX3, GRHL1, ATOH8, HSF5, NR5A1, FOXS1, HAND2, DMRT3, PPARG, GATA2, RFX4, NFE2L1, NR4A2, FOXB1, FEV, IRX6, NR4A3, ZFP42, RARG, ZNF534, ETV3, RUNX3, TBX20, STAT4, SPZ1, LIN28A, EOMES, NKX2-2, ZNF385D, DMRTA1, BCL11A, GATA3, ZNF689, FOXD1, HOXD1, TCF23, E2F2, MEIS3, NKX2-1, ZNF705G, ZNF124, SP6, FOXG1, MECOM, MEOX1, ZNF705A, FLI1, TBR1, EBF2, OVOL2, ISL2, MEOX2, ZNF574, SOX7, FOXE1, THAP9, BATF, ZNF679, HOXA5, ISL1, TBPL1, DLX6, GLI1, CBX2, HOXC4, NKX2-8, SIM1, IKZF2, DOT1L, FOXA1, NRL, EVX1, ATOH7, GSC2, NR2E1, EGR4, PRDM16, RFX2, SOX1, RORA, OVOL1, FOXA3, SOX9, LIN28B, ATF5, HNF1A, OVOL3, ST18, DPF3, FOXR1, SALL1, MYCN, RAG1, ZSCAN1, CDX2, CREB5, TBX1, ZIC2, POU4F2, PAX9, ESRRB, EHF, SOX21, YBX3, ZNF57, MYF5, HOXC12, EN2, ZNF404, WT1, RAX2, HOXB13, CSRNP3, TBX18, GLIS3, ZBED2, ESRRG, HOXC13, OTX1, KLF17, FOXD4, ZNF280A, SIX3, DMRT1, SP140, SMAD9, SCML4, ZNF536, TIGD4, ZNF415, LMX1A, PLAG1, NR5A2, PITX1, HOXB8, BATF2, SOX17, NR4A1, MNX1, ZNF311, ETV7, MYC, HOXA1, PBX1, ZNF829, ZNF257, ZNF114, ZBTB8B, MEIS1, TSHZ3, NR1I2, ZNF730, TBX21, ZNF66, ZNF541, TBX5, PITX2, FOXD4L1, ZNF555, MSX1, ZNF516, DLX2, ATF3, LMX1B, MYB, EVX2, TFAP2B, SOHLH2, NKX2-6, FOXL2, SOX15, NR6A1, HOXC9, NPAS1, ZNF467, NEUROD1, HLX, GBX1, ZNF200, MYBL2, SOX4, IRF1, AKNA, MAFB, EPAS1, ZNF821, TET3, NKX6-1, PURG, KDM5B, ZNF540, PRDM6, GCM1, TLX1, FOXE3, ASCL2, TWIST2, TCFL5, FOSL1, ZNF563, KLF1, ZNF177, HAND1, BCL6B, MESP1, SNAI3, TIGD3, RBPJL, KLF4, VDR, MYF6, NKX3-2, MESP2, HOXD3, ZNF610, SALL3, ZNF556, MYOG, CPEB1, FOXA2, EMX2, HOXA13, PAX2, FOSB, NEUROG2, DMRTC2, ZNF569, DLX1, HOXD12, ZNF154, FEZF2, SOX5, ETV1, EN1, BHLHA15, HOXA2, PRDM8, POU2AF1, ZNF213, HES6, NPAS3, ALX1, KLF5, TWIST1, RUNX2, PTF1A, ESR1, FAM170A, RORB, ZNF273, IRF4, NR2F1, NHLH2, NKX1-1, MYBL1, ZNF646, GLI2, HELT, RUNX1, ZNF98, GSC, GFI1, GATA6, IRF5, MAFA, ZNF382, LHX8, MYOD1, INSM2, PLAGL2, OSR1, ZNF653, AEBP1, FOXH1, MSC, LHX5, SOHLH1, ZNF396, ZNF483, TP73, TFCP2L1, TCF21, ZNF80, ZNF677, ZNF572, NPAS4, ZBTB7C, DMRTB1, PBX3, ZNF732, ZNF546, NKX2-5, BNC1, ZFP57, SALL4, OSR2, ZNF165, YBX2, BARX2, HOXB4, FOXN4, E2F7, IRF6, MYRFL, PAX4, TFEC, SIX6, HMGA1, MYRF, LYL1, GATA4, HMGA2, HMX2, HOXA10, MYT1, DEAF1, PRRX2, BARX1, TCF15, ZSCAN5B, IRF8, ELF3, ZNF486, SIX1, ZNF804A, NR1I3, BATF3, IKZF3, MSX2, ZNF628, ZNF85, SIM2, MSANTD1, MXD1, ZIC5, FOXJ1, HOXB7, ZSCAN5A, FOXQ1, GCM2, NFE2, AIRE, ZFPM2, FOXP2, ONECUT3, EGR3, EMX1, ZIM2, DPRX, ZNF648, POU2F3, SCAND3, PHOX2B, ZNF473, ONECUT1, CREB3L3, ZNF624, POU4F1, RFX6, FOXL1, SP8, FOXC1, MITF, ALX3, ASCL1, ZNF713, ZNF469, NEUROD6, GRHL3, LHX3, TCF7, PROX1, NKX2-4, POU3F3, OLIG2, HOXB5, IRX4, FOXM1, ZSCAN4, ZNF479, DLX4, LBX2, CREB3L1, ZKSCAN4, TLX2, SOX2, CASZ1, ZIC1, E2F1, ZNF10, PAX6, PRRX1, HIC2, PDX1, ZIM3, TAL1, HESX1, EGR2, HEY2, NKX3-1, DPF1, IRX2, NEUROG3, ETV5, NKX6-3, SPIB, LHX2, FOXF1, CEBPA, BCL11B, SOX6, ZIC4, ZNF385C, HOXC6, TBX19, HOXC11, HOXC10, SP9, FOS, TEAD4, HOXA6, TCF24, MIXL1, ISX, HES5, NR1D1, TBX3, ZNF695, ZNF90, SPIC, LTF, L3MBTL4, HNF4G, POU3F1, PGR, TPRX1, POU3F2, HOXD9, IRX3, POU1F1, ZNF474, DMBX1, FOXD2, HES2, ZNF676, DMRTA2, HOXD11, DLX3, VENTX, PRDM9, FEZF1, SOX11, E2F8, OLIG1, ARID3C, PAX5, ZFHX2, MKX, AHR, NR2F2, HMX1, ZNF433, BHLHE22, ZNF578, NR1H4, INSM1, SP5, ETV2, GRHL2, POU5F1, LEF1, PKNOX2, BNC2, SATB2, CENPA, ARID3B, ZNF667, LBX1, TET1, GFI1B, FOXF2, ASCL5, BHLHA9, ZMAT4, PROP1, MYCL, RFX8, MYT1L, ATOH1, ZBTB20, HOXD10, ZNF487, ZNF19, ZNF492, ZNF573, NEUROD2, ARNT2, CTCFL, SIX2, RXRG, TBX4, SIX4, PAX7, HOXB3, ZNF20, CDX1, FOXI1, ZNF878, FOXI2, IRX5, TBX2, SPDEF, HOXB9, EBF3, NKX2-3, HEYL, PBX4, ZNF99, ZNF683, HOXB6, CXXC4, TFAP2A, CUX2, ELF5, HOXD4, SOX30, HOXD13, HOXA3, HNF4A, FOXC2, DMRT2, IRX1, DLX5, ZNF831, LHX9, TBX10, HOXC5, ZNF331, CREB3L4, ONECUT2, ESR2, ZNF714, MLXIPL, POU2F2, HOXA11, GLIS1, ALX4, ETV4, SP7, PAX8, DBX2, PEG3, SKOR2, HOXC8, ZNF385A, VSX1, BMAL2, CEBPE
